Source: Rummagene, which extracts columns of genes from supplementary tables. Genes are given as human symbols even where the study used another organism, and not in the table's order.

Genes (191): TRNP1 PKIB FRAS1 HILPDA SLC2A3 FIGN SHCBP1 IGF2BP1 KANK4 SLC6A14 TNFSF4 MAPK13 MCM10 HS6ST2 MMD TPX2 KIF2C ASNS HIC2 ASRGL1 SPAG4 SLC6A8 CBX5 ITGA2 PSRC1 UCHL1 TM4SF1 RGS2 ZC3HAV1L CXCL5 BCAT1 EPS8L3 GTSE1 SLC2A5 MYEF2 SULT1C2 AGR2 FKBP1B TET1 PKM PAFAH1B3 ENPP3 TREM1 LPAR3 GAS2L3 LPCAT1 RFX6 TTK ENO2 ASPH SLC2A1 STEAP2 TTC39A ADGRD1 ANLN SERPINE1 RGS1 GJB6 MMP1 PPP1R9A POPDC3 LARP6 SPINK1 CDC20 SGO2 PLBD1 IGSF1 MAP7D2 KIF23 PEX13 B3GALNT1 FXYD3 PFN2 SLC35G1 ARG2 HCAR3 LOX SOBP NCR3LG1 TYRO3 TFPI SIX1 AFP NRCAM EREG SNX7 HOMER1 BCL2A1 EGLN3 ZIC2 GSTM3 PTGS1 CDH10 COLEC12 MYBL2 ETV1 TSPAN8 GAL3ST1 TOP2A TSPAN13 PKIA DLGAP5 NEK2 IGF2BP2 SYT1 BIRC5 S100P SOX4 UBE2C TNFRSF21 GABRA2 CA12 IGF2BP3 LRRC1 SPP1 ADM CTNND2 TRIP13 CLGN COCH CTTN PDE9A KIF4A HK2 TFF1 COXFA4L3 GULP1 LIN28B S100A8 BAMBI RALGAPA2 DEPDC1B SPC25 DUSP9 KISS1R C12orf75 CDCA7 CD24 CA9 INAVA QPCT SLC26A3 ARID3A TBC1D30 PCOLCE2 ZNF711 ERP27 TINAG CDK1 C18orf54 STK26 LRP12 CTHRC1 FOXQ1 LRP4 SPHK1 MMP12 FMO1 SLC7A11 EPO ARFGEF3 GCNT3 DSG2 NUF2 TROAP MEP1A PFKFB4 SLAIN1 PPM1H NDRG1 CENPE CYP26B1 TRIM71 BUB1 SLC38A1 DEPDC1 PEG10 DOK6 CD109 CXCL8 HMGA2 S100A9 LRP2 CDCA2 HJURP CCL20 RBP2 VIL1 EPCAM MMP9 NTS
Column: HEP4-6-3247-s003.docx-0-Gene_symbol
Caption: identified a total of 406 DEGs, including 196 down‐regulated and 210 up‐regulated DEGs (Tables **S1**)  Table S1 List of down‐regulated differential gene expressions (DEGs) in TACE_Response compared with TACE_Non‐Response  Click here for additional data file

Paper: PMC9592798
